Paper: PMC4344300
Source: Rummagene, which extracts columns of genes from supplementary tables. Genes are given as human symbols even where the study used another organism, and not in the table's order.

Column: srep04954-s2.xls-CpG_TL_associations_EBV_CL_DNA-gene
Caption: Supplementary InformationData S2
Genes (24): ALDH1A3, AMER2, B3GALT4, C11orf21, CASZ1, CFAP161, CRISP2, DNAJC7, DUSP8, FBXO47, GNMT, HLA-DOA, HTR2A, IRF6, L3MBTL1, NFATC1, NKX1-1, NRBP1, PRDM8, PUS7L, SIDT2, SOX3, SPN, VENTX

Column: srep04954-s1.xls-CpG_TL_associations_blood_DNA-gene
Caption: Supplementary InformationData S1
Genes (46): ADNP2, B4GALNT4, BLCAP, CEND1, CFAP161, CREBBP, CYP2E1, DCAF12L1, DIRAS3, DRD4, EGFLAM, EID3, FAM50B, FOXL2, HOXA5, HOXA6, KHDC3L, KLLN, L3MBTL1, LTB, MAD1L1, MATN4, MECOM, MEST, MPIG6B, MPL, MRPS16, NOL12, NR4A2, NR5A2, POU5F1, PPP1R11, PRDM9, PRRT1, PTCHD3, RAET1L, RNF135, SCAND3, SGCE, STPG2, TAPBP, TNXB, TRIM31, UNC45A, YOD1, ZFP57
